Paper: PMC11612289 (part 1 of 3)
Gene lists read by software from the paper's tables and supplementary files (Rummagene). Names were converted to human gene symbols, whatever the organism studied; row order is not kept.

Column: 41467_2024_54874_MOESM4_ESM.xlsx-Fig_1b-Fig_1b
Genes (1612): A2ML1, AADAC, AADACL2, ABAT, ABCA10, ABCA13, ABCA6, ABCA8, ABCA9, ABCB11, ABCB5, ABCC11, ABCC8, ABHD12B, ABI3BP, ABLIM3, ACACB, ACADSB, ACAN, ACE2, ACER2, ACMSD, ACOX2, ACP7, ACSL6, ACSM5, ACSM6, ACTG2, ACTL8, ACVR1C, ADAM20, ADAMTS15, ADAMTS19, ADCY1, ADCY5, ADD2, ADGB, ADGRV1, ADH1A, ADH1B, ADH1C, ADH4, ADIPOQ, ADRA1A, ADRA2A, AFF3, AFP, AGR2, AGR3, AGTR1, AGXT, AHSG, AK7, AKAP12, AKAP14, AKAP5, AKR1B15, AKR7A3, ALB, ALKAL2, ALPP, ALX1, ALX3, AMBP, AMELX, AMER3, AMIGO2, AMN, AMPH, AMTN, ANGPT4, ANGPTL1, ANGPTL5, ANGPTL7, ANGPTL8, ANKFN1, ANKLE1, ANKRD1, ANKRD30A, ANKRD30B, ANKRD34C, ANKRD45, ANO3, ANTXRL, ANXA8, ANXA8L1, ANXA9, AOC3, AOX1, APBA2, APOB, APOBEC3B, APOBEC4, APOF, AQP5, AQP7, AQP7B, AR, ARHGAP20, ARHGAP36, ARHGEF38, ARL14, ARL9, ARPP21, ARSF, ART1, ART3, ASB15, ASCL1, ASCL4, ASIC2, ASPA, ASPHD1, ASPN, ASTN2, ATAD3A, ATOH7, ATOSA, ATP12A, ATP1A2, ATP1A4, ATP2B2, ATP2B3, ATP6V1C2, ATP7B, ATP8A2, ATRNL1, AURKB, AWAT1, AWAT2, B3GAT1, B3GNT7, B4GALNT1, BAIAP2L2, BAIAP3, BARX1, BCAN, BCAS1, BCL11A, BCL2A1, BCL2L10, BCL2L14, BEX1, BLID, BMAL2, BMERB1, BMP4, BMPR1B, BNC1, BOP1, BPI, BPIFB2, BPIFB3, BPIFB4, BPIFB6, BRDT, BSND, BTG2, BTNL9, C11orf86, C11orf87, C11orf97, C14orf132, C14orf180, C16orf89, C1QL2, C1QL4, C1QTNF7, C1QTNF9, C1orf167, C1orf94, C2CD4D, C4orf51, C4orf54, C5AR2, C5orf46, C6, C6orf15, C7, C7orf33, C7orf57, C8G, C9orf152, CA12, CA4, CA6, CA9, CACNA1B, CACNA1D, CACNA1H, CACNA2D2, CACNG1, CACNG4, CACNG6, CADM2, CAGE1, CALCA, CALCB, CALCR, CALHM1, CALML5, CAMKV, CAPN6, CAPN8, CAPN9, CAPNS2, CAPSL, CARD18, CARTPT, CASP14, CASQ2, CATSPERQ, CAV3, CAVIN2, CBLN2, CBLN4, CBS, CBX2, CCDC158, CCDC160, CCDC170, CCDC175, CCDC178, CCDC187, CCDC196, CCDC60, CCDC74A, CCDC74B, CCDC83, CCK, CCKBR, CCL14, CCL20, CCNA1, CCNE1, CD300LG, CD36, CD8B2, CDC20, CDC20B, CDC42EP1, CDCA2, CDCA3, CDCA7, CDCA8, CDH10, CDH19, CDH3, CDHR4, CDKN2A, CDO1, CDT1, CDX2, CDYL2, CEACAM19, CEACAM5, CEACAM6, CELF3, CELF4, CENPA, CENPW, CEP126, CERS1, CERS3, CERS6, CES1, CES5A, CFAP107, CFAP141, CFAP210, CFAP299, CFAP43, CFAP46, CFAP57, CFAP61, CFAP69, CFAP70, CFAP77, CFAP99, CHAC1, CHAD, CHGB, CHI3L1, CHI3L2, CHIA, CHL1, CHN2, CHODL, CHRD, CHRDL1, CHRDL2, CHRM3, CHRNA9, CHRNB4, CHST2, CHST4, CHST6, CIB3, CIDEA, CIDEC, CIMIP1, CIMIP2C, CITED1, CLDN1, CLDN10, CLDN16, CLDN19, CLDN25, CLDN6, CLDN9, CLEC2L, CLEC3A, CLEC3B, CLGN, CLIC3, CLIC6, CLRN1, CLSTN2, CMA1, CMTM5, CMYA5, CNGA3, CNGB1, CNMD, CNTNAP2, COCH, COL11A2, COL17A1, COL22A1, COL23A1, COL26A1, COL2A1, COL4A6, COL6A6, COL9A1, COL9A3, COMMD3-BMI1, COXFA4L2, CPA1, CPA3, CPA4, CPA6, CPB1, CPED1, CPLX2, CRABP1, CRCT1, CRHBP, CRHR1, CRISP1, CRLF1, CRNN, CRYBA2, CSAG1, CSAG2, CSAG3, CSMD3, CSN1S1, CSN2, CSN3, CST4, CST5, CST9, CST9L, CT45A10, CT83, CTNNA2, CTSV, CTTNBP2, CWH43, CX3CR1, CXCL1, CXCL10, CXCL14, CXCL5, CXCL6, CXCR1, CYB5R2, CYBA, CYBRD1, CYP27C1, CYP2A6, CYP2A7, CYP2C18, CYP2W1, CYP4A11, CYP4A22, CYP4B1, CYP4F2, CYP4F8, CYP4X1, CYP4Z1, DACH1, DBX2, DCAF12L1, DCD, DCDC1, DCDC2, DCHS2, DCN, DCPH1, DDI1, DDN, DDX53, DEFB1, DEFB108B, DEFB132, DEFB4A, DEGS2, DGAT2L6, DHRS2, DIO1, DIPK1C, DKK1, DLL3, DLX2, DLX5, DLX6, DMKN, DMRT1, DMRTA2, DNAAF1, DNAAF6, DNAH17, DNAH5, DNAH7, DNAH9, DNAI1, DNAI7, DNAJC12, DNAJC22, DNALI1, DNER, DPPA2, DPT, DPYSL5, DRD1, DRGX, DSC2, DSC3, DSG1, DSG3, DSPP, DUOXA1, DUSP13B, DUSP9, DYNAP, DYNLRB2, EBF1, EBF2, ECE2, ECEL1, ECM1, ECM2, EDDM3B, EFCAB12, EFCAB6, EFCC1, EGR3, EIF4E1B, EIF4EBP1, ELF5, ELOVL2, EMILIN3, EMX1, EN1, EN2, ENPP1, ENPP5, EPB41L4A, EPB42, EPHA3, EPHB3, EPHB6, EPHX3, EPS8L3, ERBB4, ERICH3, ERVFRD-1, ERVW-1, ESR1, ESX1, ETV3L, EXTL1, EZHIP, F7, FABP4, FABP5, FABP6, FABP7, FADS6, FAIM2, FAM131C, FAM135B, FAM163B, FAM171A1, FAM184B, FAM216B, FAM221B, FAM234B, FAM240C, FAM241A, FAM3D, FAM47E, FAM47E-STBD1, FAM81B, FAM90A1, FAXDC2, FBN3, FBP1, FBXL7, FBXO15, FBXO40, FDCSP, FER1L5, FERMT1, FEZF1, FGB, FGF10, FGF14, FGF16, FGF21, FGFBP1, FHL1, FHL5, FLG2, FLT3, FMO5, FOLR1, FOLR3, FOSB, FOSL1, FOXA1, FOXA2, FOXC1, FOXC2, FOXD1, FOXD3, FOXG1, FOXI3, FOXL1, FOXL2, FOXL2NB, FOXM1, FOXQ1, FREM1, FRMD1, FRMPD2, FSCN1, FSD1, FSIP1, FTCD, FTHL17, FTMT, FYB2, FZD4, FZD9, G6PC2, GABBR2, GABRA2, GABRA3, GABRA4, GABRA5, GABRG3, GABRP, GAL, GALNT15, GALNT5, GARIN6, GASK1B, GATA3, GATA4, GBX2, GCSAML, GDF10, GDF5, GFRA1, GFRA3, GHR, GHRH, GHRHR, GJB3, GJB4, GJB5, GJB6, GJD2, GK3, GLDN, GLIPR1L2, GLRA3, GLYAT, GLYATL2, GLYATL3, GNA14, GNAT3, GNG4, GNRHR, GP2, GPAM, GPC2, GPC5, GPD1, GPIHBP1, GPM6A, GPR12, GPR139, GPR156, GPR15LG, GPR22, GPR25, GPR3, GPR52, GPR55, GPR87, GPR88, GPRIN2, GREB1, GREB1L, GRIA1, GRIA2, GRIA4, GRIK1, GRIK3, GRM4, GRM7, GRPR, GSDMC, GSG1, GSTA1, GSTA2, GSTM3, GSTP1, GUCY1A2, H1-3, H1-4, H2AC13, H2BC10, H2BC3, H4C13, H4C2, H4C3, H4C4, H4C6, HAO1, HAPLN3, HBB, HBQ1, HCAR1, HEPACAM, HEPACAM2, HHIP, HMGCS2, HMSD, HOGA1, HOMER3, HORMAD1, HOXA11, HOXB1, HOXB2, HOXB5, HOXB6, HOXC5, HOXD13, HPDL, HPX, HR, HRCT1, HRG, HRK, HS6ST3, HSD17B13, HSPB3, HSPB6, HSPB7, HTN1, HTR1E, HTR3A, HTR6, ICAM5, IDO1, IFNK, IFNL4, IGDCC3, IGF1R, IGF2BP2, IGF2BP3, IGFALS, IGFBP5, IGLON5, IGSF23, IGSF9B, IHO1, IL12RB2, IL17C, IL19, IL1R2, IL1RAPL2, IL20, IL20RB, IL22RA2, IL27RA, IL34, IL36G, IL36RN, IL5, IL6ST, INA, INAVA, INPP4B, INPP5J, INSL4, INSYN2A, INSYN2B, IQCJ, IQUB, IRS4, IRX1, IRX4, ISL2, ITIH2, ITIH5, ITLN2, ITPR1, ITPRID1, IVL, IYD, KBTBD12, KCNA4, KCNB2, KCNC1, KCNC2, KCND3, KCNE4, KCNG1, KCNH1, KCNH6, KCNIP2, KCNIP3, KCNJ11, KCNJ13, KCNJ18, KCNJ3, KCNJ4, KCNK15, KCNK5, KCNK7, KCNK9, KCNN4, KCNQ4, KCNS1, KCNU1, KCNV1, KCTD4, KERA, KHDC1L, KIAA0408, KIAA0825, KIF12, KIF18B, KIF1A, KIF2C, KIF5C, KIRREL2, KISS1R, KL, KLB, KLHDC1, KLHDC7A, KLHDC7B, KLHL1, KLHL33, KLHL34, KLK10, KLK14, KLK5, KLK6, KLK7, KLK8, KRT13, KRT14, KRT16, KRT17, KRT222, KRT23, KRT24, KRT3, KRT33B, KRT34, KRT35, KRT37, KRT38, KRT4, KRT5, KRT6A, KRT6B, KRT6C, KRT72, KRT75, KRT77, KRT78, KRT79, KRT81, KRT83, KRT85, KRT86, KRT9, KRTAP2-3, KRTAP3-3, KRTDAP, L1CAM, LACRT, LAD1, LALBA, LAMA2, LAMP3, LARGE2, LBP, LCE3D, LCN2, LCT, LCTL, LDHAL6A, LDHB, LDLRAD1, LEMD1, LEP, LEPR, LGALS7B, LGI1, LGR5, LHCGR, LHFPL7, LHX1, LHX2, LHX5, LIN28A, LIN28B, LIN7A, LIPE, LIPG, LIPK, LMO1, LMX1B, LOC102724560, LONRF2, LORICRIN, LOXL4, LPAR3, LPL, LPO, LRFN4, LRP1B, LRP2, LRRC18, LRRC31, LRRC3C, LRRC46, LRRC53, LRRC70, LRRC9, LRRN3, LRRN4, LRRN4CL, LRRTM2, LTBR, LUZP2, LVRN, LY6D, LY6K, LYPD1, LYPD2, LYPD6, LYVE1, MAB21L1, MAB21L2, MAEL, MAG, MAGEA10, MAGEA12, MAGEA3, MAGEA4, MAGEA6, MAGEA9B, MAGEB1, MAGEB17, MAGEB4, MALRD1, MAOA, MAP1LC3C, MAP3K19, MAP7D2, MAPK4, MAPT, MARCHF11, MARCO, MAST1, MATK, MATN4, MCCD1, MCEMP1, MCIDAS, MDFI, MEIG1, MELTF, MEX3A, MFAP4, MFGE8, MGAM, MIA, MINDY4B, MKRN3, MKX, MLC1, MLPH, MLXIPL, MMP12, MMP20, MMP7, MMRN1, MOG, MPZ, MRAP, MRPL12, MS4A14, MS4A18, MS4A2, MS4A7, MS4A8, MSLN, MT1H, MT3, MTHFD1L, MUC16, MUC19, MUC2, MUC6, MYB, MYBL2, MYBPH, MYH1, MYH11, MYH2, MYH8, MYMX, MYOC, MYOCD, MYOZ3, MYRIP, MYT1, NAT1, NAT2, NAV3, NBEA, NBPF4, NBPF6, NCAM2, NCAN, NCBP2L, NCCRP1, NCMAP, NDNF, NDST4, NEK10, NEK5, NELL1, NELL2, NHSL2, NIPAL4, NKAIN1, NKX1-2, NKX2-1, NKX2-3, NKX2-5, NLRP13, NLRP5, NLRP7, NLRP8, NME5, NMU, NNAT, NOL4, NOP2, NOSTRIN, NOTUM, NOVA1, NPFFR1, NPFFR2, NPM2, NPM3, NPNT, NPSR1, NPY, NPY1R, NPY2R, NR1H4, NR2E1, NR2E3, NR5A1, NRIP3, NRK, NRTN, NRXN3, NSG2, NT5DC4, NTN4, NTNG1, NTSR1, NTSR2, NUDT11, NWD1, NXNL2, NXPH1, NXPH4, OCA2, ODAM, OGDHL, OGN, OLAH, OLFM3, OLIG1, OLIG2, OMD, OOEP, OPRK1, OR13G1, OR14A2, OR1F1, OR2C1, OR2L13, OR56A3, ORM1, ORM2, OSR1, OTOG, OTOP3, OTOR, OTX1, OTX2, OXER1, OXTR, P2RY12, PADI1, PAGE1, PAGE2, PAMR1, PANX2, PAPPA2, PARD6B, PAX7, PBOV1, PCARE, PCDH10, PCDH19, PCDH8, PCDHA10, PCDHA9, PCK1, PCSK1N, PCSK2, PCSK9, PDE11A, PDE2A, PDGFD, PDIA2, PDK4, PDX1, PDZK1, PDZK1IP1, PDZRN4, PEBP4, PEX5L, PFKFB1, PFKP, PGBD5, PGLYRP2, PGLYRP3, PGLYRP4, PGPEP1L, PGR, PHF21B, PHF24, PHGDH, PHGR1, PI16, PI3, PIEZO2, PIF1, PIMREG, PIP, PKP1, PLA2G10, PLA2G2C, PLA2G2F, PLA2G4E, PLAAT1, PLAAT5, PLCL1, PLEKHB1, PLEKHD1, PLEKHF1, PLIN1, PLIN4, PLIN5, PNLDC1, PNLIPRP3, PNMA3, PNMA6A, PNMA6E, PNMT, PNPLA5, POLR2F, POMC, POPDC3, POTEC, POTEE, POTEF, POTEI, POTEJ, POU2AF3, POU3F2, POU3F4, POU4F1, POU4F3, POU5F1, POU5F2, PPDPFL, PPP1R14B, PPP1R14C, PPP1R3C, PRDM13, PREX1, PREX2, PRG4, PRKAG3, PRLH, PRLR, PROKR1, PROKR2, PROX2, PRR15, PRR18, PRR20G, PRR27, PRR7, PRSS1, PRSS12, PRSS2, PRSS27, PRSS3, PRSS33, PRSS37, PRSS41, PRSS48, PRSS56, PRTG, PSAPL1, PSAT1, PSD3, PSG3, PSORS1C2, PTGER3, PTPRN2, PTPRQ, PTPRT, PTPRZ1, PTX3, PVALB, PWWP3B, PYY, QRFPR, RAB27B, RAB30, RAB3C, RAB6C, RABEP1, RAET1L, RAI2, RALGPS2, RANBP3L, RAPSN, RARRES1, RASAL1, RASD2, RASGEF1A, RASGEF1C, RBFOX1, RBM20, RBM24, RBP1, RBP4, RCOR2, RD3, RDH10, RDH5, REEP1, REG1A, REPS2, RET, RETN, RFX4, RFX6, RGMA, RGR, RGS20, RGS22, RHBDL2, RHBDL3, RHCG, RHEX, RIIAD1, RIMS1, RIMS4, RIPPLY2, RLBP1, RLN3, RNF113B, RNF157, RNF182, RNF222, ROBO2, ROPN1, ROPN1B, ROPN1L, RORB, ROS1, RP1, RPRM, RPRML, RPS4Y1, RPTN, RSPH1, RSPO2, RSPO4, RTN4R, RTP3, RUFY4, RUNX1T1, S100A1, S100A12, S100A2, S100A3, S100A7, S100A7A, S100A8, S100A9, S100G, S1PR5, SAA4, SACK1C, SAG, SAMD15, SBK2, SBSN, SCARA5, SCEL, SCGB1D2, SCGB2A1, SCGB2A2, SCGB3A2, SCN2B, SCN4A, SCN7A, SCRG1, SCTR, SCUBE2, SEC14L4, SEL1L2, SEMA3C, SEMA5A, SEMA6D, SERPINA11, SERPINA4, SERPINA5, SERPINA6, SERPINA9, SERPINB13, SERPINB2, SERPINB3, SERPINB4, SERPINB5, SERPINB7, SERPIND1, SERPINI2, SEZ6, SEZ6L, SFN, SFRP5, SFTPA2, SFTPC, SGCG, SH2D2A, SH2D5, SH3GL3, SHC4, SHISA2, SIDT1, SIGLEC12, SIGLEC6, SIX3, SLC13A2, SLC14A2, SLC15A1, SLC16A12, SLC16A6, SLC16A7, SLC17A7, SLC18A2, SLC18A3, SLC19A3, SLC1A1, SLC1A2, SLC1A6, SLC22A10, SLC22A12, SLC22A16, SLC22A24, SLC22A25, SLC22A31, SLC24A2, SLC25A48, SLC26A3, SLC26A5, SLC26A9, SLC27A2, SLC28A1, SLC28A2, SLC2A14, SLC2A4, SLC30A10, SLC30A8, SLC38A3, SLC38A4, SLC39A12, SLC39A6, SLC40A1, SLC44A4, SLC44A5, SLC4A10, SLC4A11, SLC4A4, SLC4A8, SLC5A7, SLC6A11, SLC6A14, SLC6A15, SLC6A2, SLC6A4, SLC7A13, SLC7A2, SLC7A3, SLC7A5, SLC7A8, SLC9A2, SLC9C1, SLCO1B3, SLCO5A1, SLITRK6, SLPI, SLURP1, SLX9, SMIM14, SMIM31, SMIM45, SMO, SMOC1, SMOX, SMPD3, SMPX, SMR3A, SMR3B, SMTNL2, SMYD1, SNORC, SNTN, SORBS1, SORCS1, SOWAHA, SOX21, SOX8, SP8, SPACDR, SPAG17, SPAG6, SPATA3, SPATA4, SPATA46, SPDEF, SPEF1, SPEG, SPHK1, SPIB, SPIN2A, SPINK4, SPINK5, SPINK6, SPINK8, SPMIP5, SPOCK3, SPRR1A, SPRR1B, SPRR2A, SPRR2D, SPRR2E, SPRR2G, SPRR4, SPTSSB, SRARP, SRSF12, SST, SSTR2, ST8SIA6, STAC, STAC2, STC2, STEAP1B, STH, STK32B, STMND1, STRA8, SULT4A1, SUN3, SUSD3, SVEP1, SYBU, SYCE1L, SYNPO2, SYNPO2L, SYT1, SYT13, SYT17, SYT8, SYT9, SYTL2, SYTL4, SYTL5, TAC1, TACR3, TAFA3, TAFA4, TAGLN3, TAS2R3, TAS2R30, TAS2R46, TAS2R50, TAT, TBC1D9, TBR1, TBX10, TBX3, TCERG1L, TCHHL1, TCL1B, TDO2, TDRD12, TEKT1, TERT, TEX15, TFDP3, TFF1, TFF2, TFF3, TGIF2LX, TGM1, TGM5, THBS4, THPO, THRSP, THSD4, TIMP4, TLCD3B, TLX1, TLX3, TMC3, TMC5, TMCC2, TMEFF1, TMEM132C, TMEM132E, TMEM150C, TMEM151A, TMEM158, TMEM171, TMEM200C, TMEM213, TMEM232, TMEM252, TMEM26, TMEM38A, TMEM61, TMPRSS5, TMPRSS6, TMSB15A, TNIP3, TNMD, TNNI2, TNNT2, TNXB, TOX3, TP53INP1, TPO, TPRG1, TPSG1, TRARG1, TRDN, TREX2, TRH, TRHDE, TRIM10, TRIM15, TRIM29, TRIM43, TRIML2, TRMT9B, TRPA1, TRPC5, TRPM8, TRPV3, TRPV4, TSPAN1, TSPO, TSPYL6, TTC22, TTC29, TTC36, TTC6, TTLL2, TTLL9, TTN, TTYH1, TUBA3C, TUBA3D, TUBA3E, TUBB2B, TUBB4A, TUNAR, TYR, UBD, UBE2C, UBE2S, UBE2U, UBXN10, UCHL1, UCP1, UGCG, UGT1A10, UGT2B11, UGT2B15, UGT2B17, UGT2B4, UGT2B7, UGT8, ULBP1, ULBP2, UMOD, UNC13D, UNC80, UNC93A, UPK1B, UPK2, UPK3B, URAD, UROC1, VAV3, VAX1, VAX2, VCX3A, VEGFD, VGF, VGLL1, VMO1, VRTN, VSNL1, VSTM2A, VSTM5, VWA3A, VWC2L, VXN, WDR38, WDR49, WNK4, WNT10A, WNT6, WNT7A, XAGE2, ZBBX, ZBED6, ZBTB16, ZBTB20, ZBTB8B, ZDHHC22, ZFP42, ZIC1, ZIC3, ZIC4, ZIC5, ZMAT4, ZMYND10, ZNF214, ZNF280A, ZNF385B, ZNF385D, ZNF483, ZNF488, ZNF552, ZNF560, ZNF676, ZNF695, ZNF716, ZNF728, ZNF804B, ZP4, ZSWIM5

Column: 41467_2024_54874_MOESM4_ESM.xlsx-Fig_1b-Unnamed_1
Genes (1619): A2ML1, AADAC, AADACL2, ABAT, ABCA10, ABCA13, ABCA6, ABCA8, ABCA9, ABCB11, ABCB5, ABCC11, ABCC8, ABHD12B, ABI3BP, ABLIM3, ACACB, ACADSB, ACAN, ACE2, ACER2, ACMSD, ACOX2, ACP7, ACSL6, ACSM5, ACSM6, ACTG2, ACTL8, ACVR1C, ADAM20, ADAMTS15, ADAMTS19, ADCY1, ADCY5, ADD2, ADGB, ADGRV1, ADH1A, ADH1B, ADH1C, ADH4, ADIPOQ, ADRA1A, ADRA2A, AFF3, AFP, AGR2, AGR3, AGTR1, AGXT, AHSG, AK7, AKAP12, AKAP14, AKAP5, AKR1B15, AKR7A3, ALB, ALKAL2, ALPP, ALX1, ALX3, AMBP, AMELX, AMELY, AMER3, AMIGO2, AMN, AMPH, AMTN, ANGPT4, ANGPTL1, ANGPTL5, ANGPTL7, ANGPTL8, ANKFN1, ANKLE1, ANKRD1, ANKRD30A, ANKRD30B, ANKRD34C, ANKRD45, ANO3, ANTXRL, ANXA8, ANXA8L1, ANXA9, AOC3, AOX1, APBA2, APOB, APOBEC3B, APOBEC4, APOF, AQP5, AQP7, AR, ARHGAP20, ARHGAP36, ARHGEF38, ARL14, ARL9, ARPP21, ARSF, ART1, ART3, ASB15, ASCL1, ASCL4, ASIC2, ASPA, ASPHD1, ASPN, ASTN2, ATAD3A, ATOH7, ATOSA, ATP12A, ATP1A2, ATP1A4, ATP2B2, ATP2B3, ATP6V1C2, ATP7B, ATP8A2, ATRNL1, AURKB, AWAT1, AWAT2, B3GAT1, B3GNT7, B4GALNT1, BAIAP2L2, BAIAP3, BARX1, BCAN, BCAS1, BCL11A, BCL2A1, BCL2L10, BCL2L14, BEX1, BLID, BMAL2, BMERB1, BMP4, BMPR1B, BNC1, BOP1, BPI, BPIFB2, BPIFB3, BPIFB4, BPIFB6, BRDT, BSND, BTG2, BTNL9, C11orf86, C11orf87, C11orf97, C14orf132, C14orf180, C16orf89, C1QL2, C1QL4, C1QTNF7, C1QTNF9, C1orf167, C1orf94, C2CD4D, C4orf51, C4orf54, C5AR2, C5orf46, C6, C6orf15, C7, C7orf33, C7orf57, C8G, C9orf152, CA12, CA4, CA6, CA9, CACNA1B, CACNA1D, CACNA1H, CACNA2D2, CACNG1, CACNG4, CACNG6, CADM2, CAGE1, CALCA, CALCB, CALCR, CALHM1, CALML5, CAMKV, CAPN6, CAPN8, CAPN9, CAPNS2, CAPSL, CARD18, CARTPT, CASP14, CASQ2, CATSPERQ, CAV3, CAVIN2, CBLN2, CBLN4, CBS, CBX2, CCDC158, CCDC160, CCDC170, CCDC175, CCDC178, CCDC187, CCDC196, CCDC60, CCDC74A, CCDC74B, CCDC83, CCK, CCKBR, CCL14, CCL20, CCNA1, CCNE1, CD300LG, CD36, CD8B2, CDC20, CDC20B, CDC42EP1, CDCA2, CDCA3, CDCA7, CDCA8, CDH10, CDH19, CDH3, CDHR4, CDKN2A, CDO1, CDT1, CDX2, CDYL2, CEACAM19, CEACAM5, CEACAM6, CELF3, CELF4, CENPA, CENPW, CEP126, CERS1, CERS3, CERS6, CES1, CES5A, CFAP107, CFAP141, CFAP210, CFAP299, CFAP43, CFAP46, CFAP57, CFAP61, CFAP69, CFAP70, CFAP77, CFAP99, CHAC1, CHAD, CHGB, CHI3L1, CHI3L2, CHIA, CHL1, CHN2, CHODL, CHRD, CHRDL1, CHRDL2, CHRM3, CHRNA9, CHRNB4, CHST2, CHST4, CHST6, CIB3, CIDEA, CIDEC, CIMIP1, CIMIP2C, CITED1, CLDN1, CLDN10, CLDN16, CLDN19, CLDN25, CLDN6, CLDN9, CLEC2L, CLEC3A, CLEC3B, CLGN, CLIC3, CLIC6, CLRN1, CLSTN2, CMA1, CMTM5, CMYA5, CNGA3, CNGB1, CNMD, CNTNAP2, COCH, COL11A2, COL17A1, COL22A1, COL23A1, COL26A1, COL2A1, COL4A6, COL6A6, COL9A1, COL9A3, COMMD3-BMI1, COXFA4L2, CPA1, CPA3, CPA4, CPA6, CPB1, CPED1, CPLX2, CRABP1, CRCT1, CRHBP, CRHR1, CRISP1, CRLF1, CRNN, CRYBA2, CSAG1, CSAG2, CSAG3, CSMD3, CSN1S1, CSN2, CSN3, CST4, CST5, CST9, CST9L, CT45A10, CT83, CTNNA2, CTSV, CTTNBP2, CWH43, CX3CR1, CXCL1, CXCL10, CXCL14, CXCL5, CXCL6, CXCR1, CYB5R2, CYBA, CYBRD1, CYP27C1, CYP2A6, CYP2A7, CYP2B6, CYP2C18, CYP2W1, CYP4A11, CYP4A22, CYP4B1, CYP4F2, CYP4F8, CYP4X1, CYP4Z1, DACH1, DBX2, DCAF12L1, DCD, DCDC1, DCDC2, DCHS2, DCN, DCPH1, DDI1, DDN, DDX53, DEFB1, DEFB108B, DEFB132, DEFB4A, DEFB4B, DEGS2, DGAT2L6, DHRS2, DIO1, DIPK1C, DKK1, DLL3, DLX2, DLX5, DLX6, DMKN, DMRT1, DMRTA2, DNAAF1, DNAAF6, DNAH17, DNAH5, DNAH7, DNAH9, DNAI1, DNAI7, DNAJC12, DNAJC22, DNALI1, DNER, DPPA2, DPT, DPYSL5, DRD1, DRGX, DSC2, DSC3, DSG1, DSG3, DSPP, DUOXA1, DUSP9, DYNAP, DYNLRB2, EBF1, EBF2, ECE2, ECEL1, ECM1, ECM2, EDDM3B, EFCAB12, EFCAB6, EFCC1, EGR3, EIF4E1B, EIF4EBP1, ELF5, ELOVL2, EMILIN3, EMX1, EN1, EN2, ENPP1, ENPP5, EPB41L4A, EPB42, EPHA3, EPHB3, EPHB6, EPHX3, EPS8L3, ERBB4, ERICH3, ERVFRD-1, ERVW-1, ESR1, ESX1, ETV3L, EXTL1, EZHIP, F7, FABP4, FABP5, FABP6, FABP7, FADS6, FAIM2, FAM131C, FAM135B, FAM163B, FAM171A1, FAM184B, FAM216B, FAM221B, FAM234B, FAM241A, FAM3D, FAM47E, FAM47E-STBD1, FAM81B, FAM90A1, FAXDC2, FBN3, FBP1, FBXL7, FBXO15, FBXO40, FDCSP, FER1L5, FERMT1, FEZF1, FGB, FGF10, FGF14, FGF16, FGF21, FGFBP1, FHL1, FHL5, FLG2, FLT3, FMO5, FOLR1, FOLR3, FOSB, FOSL1, FOXA1, FOXA2, FOXC1, FOXC2, FOXD1, FOXD3, FOXG1, FOXI3, FOXL1, FOXL2, FOXL2NB, FOXM1, FOXQ1, FREM1, FRMD1, FRMPD2, FSCN1, FSD1, FSIP1, FTCD, FTHL17, FTMT, FYB2, FZD4, FZD9, G6PC2, GABBR2, GABRA2, GABRA3, GABRA4, GABRA5, GABRG3, GABRP, GAL, GALNT13, GALNT15, GALNT5, GARIN6, GASK1B, GATA3, GATA4, GBX2, GCSAML, GDF1, GDF10, GDF5, GFRA1, GFRA3, GHR, GHRH, GHRHR, GJB3, GJB4, GJB5, GJB6, GJD2, GK3, GLDN, GLIPR1L2, GLRA3, GLYAT, GLYATL2, GLYATL3, GNA14, GNAT3, GNG4, GNRHR, GP2, GPAM, GPC2, GPC5, GPD1, GPIHBP1, GPM6A, GPR12, GPR139, GPR156, GPR15LG, GPR22, GPR25, GPR3, GPR52, GPR55, GPR87, GPR88, GPRIN2, GREB1, GREB1L, GRIA1, GRIA2, GRIA4, GRIK1, GRIK3, GRM4, GRM7, GRPR, GSDMC, GSG1, GSTA1, GSTA2, GSTM3, GSTP1, GUCY1A2, H1-3, H1-4, H2AC13, H2BC3, H4C13, H4C2, H4C3, H4C4, H4C6, HAO1, HAPLN3, HBB, HBQ1, HCAR1, HEPACAM, HEPACAM2, HHIP, HMGCS2, HMSD, HOGA1, HOMER3, HORMAD1, HOXA11, HOXB1, HOXB2, HOXB5, HOXB6, HOXC5, HOXD13, HPDL, HPX, HR, HRCT1, HRG, HRK, HS6ST3, HSD17B13, HSPB3, HSPB6, HSPB7, HTN1, HTR1E, HTR3A, HTR6, ICAM5, IDO1, IFNK, IFNL4, IGDCC3, IGF1R, IGF2BP2, IGF2BP3, IGFALS, IGFBP5, IGLON5, IGSF23, IGSF9B, IHO1, IL12RB2, IL17C, IL19, IL1R2, IL1RAPL2, IL20, IL20RB, IL22RA2, IL27RA, IL34, IL36G, IL36RN, IL5, IL6ST, INA, INAVA, INPP4B, INPP5J, INSL4, INSYN2A, INSYN2B, IQCJ, IQUB, IRS4, IRX1, IRX4, ISL2, ITIH2, ITIH5, ITLN2, ITPR1, ITPRID1, IVL, IYD, KBTBD12, KCNA4, KCNB2, KCNC1, KCNC2, KCND3, KCNE4, KCNG1, KCNH1, KCNH6, KCNIP2, KCNIP3, KCNJ11, KCNJ13, KCNJ18, KCNJ3, KCNJ4, KCNK15, KCNK5, KCNK7, KCNK9, KCNN4, KCNQ4, KCNS1, KCNU1, KCNV1, KCTD4, KERA, KHDC1L, KIAA0408, KIAA0825, KIF12, KIF18B, KIF1A, KIF2C, KIF5C, KIRREL2, KISS1R, KL, KLB, KLHDC1, KLHDC7A, KLHDC7B, KLHL1, KLHL33, KLHL34, KLK10, KLK14, KLK5, KLK6, KLK7, KLK8, KRT13, KRT14, KRT16, KRT17, KRT222, KRT23, KRT24, KRT3, KRT33B, KRT34, KRT35, KRT37, KRT38, KRT4, KRT5, KRT6A, KRT6B, KRT6C, KRT72, KRT75, KRT77, KRT78, KRT79, KRT81, KRT83, KRT85, KRT86, KRT9, KRTAP2-3, KRTAP3-3, KRTDAP, L1CAM, LACRT, LAD1, LALBA, LAMA2, LAMP3, LARGE2, LBP, LCE3D, LCN2, LCT, LCTL, LDHAL6A, LDHB, LDLRAD1, LEMD1, LEP, LEPR, LGALS7, LGALS7B, LGI1, LGR5, LHCGR, LHFPL7, LHX1, LHX2, LHX5, LIN28A, LIN28B, LIN7A, LINC02210-CRHR1, LIPE, LIPG, LIPK, LMF1, LMO1, LMX1B, LONRF2, LOXL4, LPAR3, LPL, LPO, LRFN4, LRP1B, LRP2, LRRC18, LRRC31, LRRC3C, LRRC46, LRRC53, LRRC70, LRRC9, LRRN3, LRRN4, LRRN4CL, LRRTM2, LTBR, LUZP2, LVRN, LY6D, LY6K, LYPD1, LYPD2, LYPD6, LYVE1, MAB21L1, MAB21L2, MAEL, MAG, MAGEA10, MAGEA12, MAGEA3, MAGEA4, MAGEA6, MAGEA9B, MAGEB1, MAGEB17, MAGEB4, MALRD1, MAOA, MAP1LC3C, MAP3K19, MAP7D2, MAPK4, MAPT, MARCHF11, MARCO, MAST1, MATK, MATN4, MCCD1, MCEMP1, MCIDAS, MDFI, MEIG1, MELTF, MEX3A, MFAP4, MFGE8, MGAM, MIA, MINDY4B, MKRN3, MKX, MLC1, MLPH, MLXIPL, MMP12, MMP20, MMP7, MMRN1, MOG, MPZ, MRAP, MRPL12, MS4A14, MS4A18, MS4A2, MS4A7, MS4A8, MSLN, MT1H, MT3, MTHFD1L, MUC16, MUC19, MUC2, MUC6, MYB, MYBL2, MYBPH, MYH1, MYH11, MYH2, MYH8, MYMX, MYOC, MYOCD, MYOZ3, MYRIP, MYT1, NAT1, NAT2, NAV3, NBEA, NBPF4, NBPF6, NCAM2, NCAN, NCBP2L, NCCRP1, NCMAP, NDNF, NDST4, NEBL, NEK10, NEK5, NELL1, NELL2, NHSL2, NIPAL4, NKAIN1, NKX1-2, NKX2-1, NKX2-3, NKX2-5, NLRP13, NLRP5, NLRP7, NLRP8, NME5, NMU, NNAT, NOL4, NOP2, NOSTRIN, NOTUM, NOVA1, NPBWR1, NPFFR1, NPFFR2, NPM2, NPM3, NPNT, NPSR1, NPY, NPY1R, NPY2R, NR1H4, NR2E1, NR2E3, NR5A1, NRIP3, NRK, NRTN, NRXN3, NSG2, NT5DC4, NTN4, NTNG1, NTSR1, NTSR2, NUDT11, NWD1, NXNL2, NXPH1, NXPH4, OCA2, ODAM, OGDHL, OGN, OLAH, OLFM3, OLIG1, OLIG2, OMD, OOEP, OPRK1, OR13G1, OR14A2, OR1F1, OR2C1, OR2L13, OR56A3, ORM1, ORM2, OSR1, OTOG, OTOP3, OTOR, OTX1, OTX2, OXER1, OXTR, P2RY12, PADI1, PAGE1, PAGE2, PAMR1, PANX2, PAPPA2, PARD6B, PAX7, PBOV1, PCARE, PCDH10, PCDH19, PCDH8, PCDHA10, PCDHA9, PCK1, PCSK1N, PCSK2, PCSK9, PDE11A, PDE2A, PDGFD, PDIA2, PDK4, PDX1, PDZK1, PDZK1IP1, PDZRN4, PEBP4, PEX5L, PFKFB1, PFKP, PGBD5, PGLYRP2, PGLYRP3, PGLYRP4, PGPEP1L, PGR, PHF21B, PHF24, PHGDH, PHGR1, PI16, PI3, PIEZO2, PIF1, PIMREG, PIP, PKP1, PLA2G10, PLA2G2C, PLA2G2F, PLA2G4E, PLAAT1, PLAAT5, PLCL1, PLEKHB1, PLEKHD1, PLEKHF1, PLIN1, PLIN4, PLIN5, PNLDC1, PNLIPRP3, PNMA3, PNMA6A, PNMA6E, PNMT, PNPLA5, POLR2F, POMC, POPDC3, POTEC, POTEE, POTEF, POTEI, POTEJ, POU2AF3, POU3F2, POU3F4, POU4F1, POU4F3, POU5F1, POU5F1B, POU5F2, PPDPFL, PPP1R14B, PPP1R14C, PPP1R3C, PRDM13, PREX1, PREX2, PRG4, PRKAG3, PRLH, PRLR, PROKR1, PROKR2, PROX2, PRR15, PRR18, PRR20G, PRR27, PRR7, PRSS1, PRSS12, PRSS2, PRSS27, PRSS3, PRSS33, PRSS37, PRSS41, PRSS48, PRSS56, PRTG, PSAPL1, PSAT1, PSD3, PSG3, PSORS1C2, PTGER3, PTPRN2, PTPRQ, PTPRT, PTPRZ1, PTX3, PVALB, PWWP3B, PYY, QRFPR, RAB27B, RAB30, RAB3C, RAB6C, RABEP1, RAET1L, RAI2, RALGPS2, RANBP3L, RAPSN, RARRES1, RASAL1, RASD2, RASGEF1A, RASGEF1C, RBFOX1, RBM20, RBM24, RBP1, RBP4, RCOR2, RD3, RDH10, RDH5, REEP1, REG1A, REPS2, RET, RETN, RFLNA, RFX4, RFX6, RGMA, RGR, RGS20, RGS22, RHBDL2, RHBDL3, RHCG, RHEX, RIIAD1, RIMS1, RIMS4, RIPPLY2, RLBP1, RLN3, RNF113B, RNF157, RNF182, RNF222, ROBO2, ROPN1, ROPN1B, ROPN1L, RORB, ROS1, RP1, RPRM, RPRML, RPS4Y1, RPTN, RSPH1, RSPO2, RSPO4, RTN4R, RTP3, RUFY4, RUNX1T1, S100A1, S100A12, S100A2, S100A3, S100A7, S100A7A, S100A8, S100A9, S100G, S1PR5, SAA4, SACK1C, SAG, SAMD15, SBK2, SBSN, SCARA5, SCEL, SCGB1D2, SCGB2A1, SCGB2A2, SCGB3A2, SCN2B, SCN4A, SCN7A, SCRG1, SCTR, SCUBE2, SEC14L4, SEL1L2, SEMA3C, SEMA5A, SEMA6D, SERPINA11, SERPINA4, SERPINA5, SERPINA6, SERPINA9, SERPINB13, SERPINB2, SERPINB3, SERPINB4, SERPINB5, SERPINB7, SERPIND1, SERPINI2, SEZ6, SEZ6L, SFN, SFRP5, SFTPA2, SFTPC, SGCG, SH2D2A, SH2D5, SH3GL3, SHC4, SHISA2, SIDT1, SIGLEC12, SIGLEC6, SIX3, SLC13A2, SLC14A2, SLC15A1, SLC16A12, SLC16A6, SLC16A7, SLC17A7, SLC18A2, SLC18A3, SLC19A3, SLC1A1, SLC1A2, SLC1A6, SLC22A10, SLC22A12, SLC22A16, SLC22A24, SLC22A25, SLC22A31, SLC24A2, SLC25A48, SLC26A3, SLC26A5, SLC26A9, SLC27A2, SLC28A1, SLC28A2, SLC2A14, SLC2A4, SLC30A10, SLC30A8, SLC38A3, SLC38A4, SLC39A12, SLC39A6, SLC40A1, SLC44A4, SLC44A5, SLC4A10, SLC4A11, SLC4A4, SLC4A8, SLC5A7, SLC6A11, SLC6A14, SLC6A15, SLC6A2, SLC6A4, SLC7A13, SLC7A2, SLC7A3, SLC7A5, SLC7A8, SLC9A2, SLC9C1, SLCO1B3, SLCO5A1, SLITRK6, SLPI, SLURP1, SLX9, SMIM14, SMIM31, SMIM45, SMO, SMOC1, SMOX, SMPD3, SMPX, SMR3A, SMR3B, SMTNL2, SMYD1, SNORC, SNTN, SORBS1, SORCS1, SOWAHA, SOX21, SOX8, SP8, SPACDR, SPAG17, SPAG6, SPATA3, SPATA4, SPATA46, SPDEF, SPEF1, SPEG, SPHK1, SPIB, SPIN2A, SPINK4, SPINK5, SPINK6, SPINK8, SPMIP5, SPOCK3, SPRR1A, SPRR1B, SPRR2A, SPRR2D, SPRR2E, SPRR2G, SPRR4, SPTSSB, SRARP, SRSF12, SST, SSTR2, ST8SIA6, STAC, STAC2, STC2, STEAP1B, STH, STK32B, STMND1, STRA8, SULT4A1, SUN3, SUSD3, SVEP1, SYBU, SYCE1L, SYNPO2, SYNPO2L, SYT1, SYT13, SYT17, SYT8, SYT9, SYTL2, SYTL4, SYTL5, TAC1, TACR3, TAFA3, TAFA4, TAGLN3, TAS2R3, TAS2R30, TAS2R46, TAS2R50, TAT, TBC1D9, TBR1, TBX10, TBX3, TCERG1L, TCHHL1, TCL1B, TDO2, TDRD12, TEKT1, TERT, TEX15, TFDP3, TFF1, TFF2, TFF3, TGIF2LX, TGM1, TGM5, THBS4, THPO, THRSP, THSD4, TIMP4, TLCD3B, TLX1, TLX3, TMC3, TMC5, TMCC2, TMEFF1, TMEM132C, TMEM132E, TMEM150C, TMEM151A, TMEM158, TMEM171, TMEM200C, TMEM213, TMEM232, TMEM252, TMEM26, TMEM38A, TMEM61, TMPRSS5, TMPRSS6, TMSB15A, TNIP3, TNMD, TNNI2, TNNT2, TNXB, TOX3, TP53INP1, TPO, TPRG1, TPSG1, TRARG1, TRDN, TREX2, TRH, TRHDE, TRIM10, TRIM15, TRIM29, TRIM43, TRIML2, TRMT9B, TRPA1, TRPC5, TRPM8, TRPV3, TRPV4, TSPAN1, TSPO, TSPYL6, TTC22, TTC29, TTC36, TTC6, TTLL2, TTLL9, TTN, TTYH1, TUBA3C, TUBA3D, TUBA3E, TUBB2B, TUBB4A, TUNAR, TYR, UBD, UBE2C, UBE2S, UBE2U, UBXN10, UCHL1, UCP1, UGCG, UGT1A10, UGT2B11, UGT2B15, UGT2B17, UGT2B4, UGT2B7, UGT8, ULBP1, ULBP2, UMOD, UNC13D, UNC80, UNC93A, UPK1B, UPK2, UPK3B, URAD, UROC1, VAV3, VAX1, VAX2, VCX3A, VEGFD, VGF, VGLL1, VMO1, VRTN, VSNL1, VSTM2A, VSTM5, VWA3A, VWC2L, VXN, WDR38, WDR49, WNK4, WNT10A, WNT6, WNT7A, XAGE2, ZBBX, ZBED6, ZBTB16, ZBTB20, ZBTB8B, ZDHHC22, ZFP42, ZIC1, ZIC3, ZIC4, ZIC5, ZMAT4, ZMYND10, ZNF214, ZNF280A, ZNF385B, ZNF385D, ZNF483, ZNF488, ZNF552, ZNF560, ZNF664-RFLNA, ZNF676, ZNF695, ZNF716, ZNF728, ZNF804B, ZP4, ZSWIM5
